Source: Rummagene, which extracts columns of genes from supplementary tables. Genes are given as human symbols even where the study used another organism, and not in the table's order.

Genes (5): HMGB2, MT-ND2, MT-ND3, MUSK, VPS50
Column: rsos140375supp1.docx-1-locus
Caption: Appendix: Biogeography and species limits; Tables 1-3

Paper: PMC4448819
